Paper: PMC12479444
Gene lists read by software from the paper's tables and supplementary files (Rummagene). Names were converted to human gene symbols, whatever the organism studied; row order is not kept.

Column: Table1.xlsx-Supplementary_Table_1-Lactylation-related_genes
Genes (342): ACAT2, ACIN1, ACTN3, ADAR, ADNP, AHNAK, ALB, ALDH1A1, ALDOA, ALDOB, ALYREF, ARGLU1, ARID1A, ARID3A, ARID3B, ARPP19, BCLAF1, BOLA2, BRD4, BTF3, BZW1, BZW2, C19orf53, CACYBP, CALD1, CALM1, CALML5, CALR, CBR1, CBX3, CBX5, CCNA2, CCT5, CD2BP2, CDC5L, CDV3, CDYL, CEBPZ, CFDP1, CHD4, CHERP, CNN2, CNN3, COPS4, CRABP2, CSRP1, CSRP2, CWC15, DARS2, DDX17, DDX18, DDX21, DDX39A, DDX39B, DDX3X, DDX41, DDX42, DDX46, DDX5, DECR1, DFFA, DHRS7, DHX16, DHX9, EAF1, ECHDC1, EDF1, EEF1A1, EEF1G, EEF2, EHMT2, EIF3D, EIF3J, EIF4G1, EIF4G2, EIF4H, EMB, EMG1, ENO1, ENSA, EP300, FABP5, FAM50A, FKBP3, FLYWCH2, FUBP1, G6PD, GAPDH, GATAD2A, GATAD2B, GFAP, GIGYF2, GTF2F1, GTF2I, H1-2, H1-3, H1-5, H2AJ, H2AX, H2AZ1, H2AZ2, H2BC12, H2BC13, H2BC14, H2BC15, H2BC17, H2BC18, H2BC21, H2BC26, H2BC3, H2BC5, H2BC9, H3-3A, H3C1, H3C15, H4C1, HAGH, HCFC1, HDAC1, HDAC2, HDAC3, HDGF, HDGFL2, HEXIM1, HIF1A, HLTF, HMGA1, HMGB1, HMGN1, HMGN2, HMGN3, HMGN4, HNRNPA1, HNRNPC, HNRNPD, HNRNPF, HNRNPH1, HNRNPK, HNRNPL, HNRNPM, HNRNPU, HSDL2, HSPE1, IARS2, IFI16, IK, IKZF1, ILF2, ILF3, IRF2BP2, JMJD1C, JPT1, JPT2, KHDRBS1, KHSRP, KIF2C, KRT1, KRT10, LAP3, LCP1, LDHA, LDHAL6A, LDHAL6B, LDHB, LDHC, LDHD, LEMD3, LGALS1, LRPPRC, LSP1, MAGOH, MAGOHB, MAP2K4, MAPRE1, MBD2, MBP, MDC1, MKI67, MNDA, MPHOSPH6, MRS2, MSN, MTA1, MTA2, MYH13, NCDN, NEFL, NHLRC2, NOC3L, NOLC1, NONO, NOP2, NPM1, NSUN2, NUCKS1, NUCLEOLIN, NUDT21, NUDT5, NUP133, NUP50, PABPC1, PABPN1, PAK2, PARK7, PARP1, PCBP1, PCBP2, PCMT1, PCNP, PDAP1, PDLIM1, PER2, PES1, PFKFB2, PFKM, PFKP, PFN1, PGK1, PHC3, PHF6, PKM, PNKD, POLDIP3, PPIA, PPIL4, PPM1G, PPP1CB, PPP1CC, PPP1R2B, PRAM1, PRCC, PRDX1, PRKDC, PRPF6, PSMA7, PSMC1, PSME3IP1, PTBP1, PTMA, RACGAP1, RALYL, RAN, RANBP2, RB1, RBM10, RBM14, RBM17, RBM25, RBM39, RBMX, RCC2, RECQL, RFC1, RFC4, RIMS1, RPA1, RPL13, RPL14, RPL22, RPL24, RPL29, RPL5, RPS11, RPS23, RPS27A, RRP1B, RSL1D1, S100A11, S100A4, S100A6, SAFB, SARNP, SATB1, SET, SF3A1, SF3B1, SFPQ, SH3GL1, SIRT1, SIRT2, SIRT3, SLC16A1, SLC16A3, SLC16A7, SLC16A8, SLC25A12, SLC5A12, SLC5A8, SMARCA5, SMARCC1, SMARCC2, SMC3, SNRPA1, SOD1, SPR, SRP14, SRRM1, SRRM2, SSB, STMN1, SUB1, SUMO2, TCOF1, TERF2, THOC2, THRAP3, THUMPD1, TIGAR, TKT, TMA7, TMPO, TMSB4X, TOP2B, TP53, TPM4, TPR, TRIM28, TRIR, TSSC4, U2AF2, U2SURP, UBE2E1, UBE2M, UPF1, VARS1, VIM, WAS, WBP11, WDR33, WIZ, XPO5, XRCC4, YLPM1, ZC3H18, ZC3H4, ZMYM3, ZNF207, ZNF280C, ZNF706, ZNFX1, ZRANB2, ZYX
